Paper: PMC11100849
Gene lists read by software from the paper's tables and supplementary files (Rummagene). Names were converted to human gene symbols, whatever the organism studied; row order is not kept.

Column: nihpp-2024.05.05.24306908v1.nxml-Table_4-Unnamed_0
Genes (22): C16orf96, SCN2A, PTEN, CDC42BPB, WDFY4, AMZ1, PLIN4, DNMT3A, SOX1, FLG2, ALMS1, CHD8, LRTM3, BRD4, AHNAK2, KDM6B, ADNP, DDX3X, SYNGAP1, PIEZO1, ARID1B, GRIN2B

Column: nihpp-2024.05.05.24306908v1.nxml-Table_5-Unnamed_0
Genes (9): MAGI2, RBFOX1, GRIN2A, CSMD1, TSHZ2, AGMO, ZEB2, SCN2A, NELL1
